Paper: PMC3783168 (part 1 of 2)
Gene lists read by software from the paper's tables and supplementary files (Rummagene). Names were converted to human gene symbols, whatever the organism studied; row order is not kept.

Column: supp_gkt585_nar-00881-a-2013-File013.xlsx-Sheet1-NBAS_targets_for_SOPH_syndrome
Caption: Supplementary Data
Genes (35): ANKRD11, AXIN2, CA9, CTNNBIP1, CYP26B1, DKK3, ECM1, EPHA2, FAM20C, FGFR2, GLI2, GLI3, GPNMB, HDAC4, HDAC5, HOXA2, IDI2, IL6, IL6R, INSIG1, LEF1, LTBP3, MINPP1, NPR2, OSR2, PDLIM7, PTGER4, PTGS2, PTH1R, PTN, RARB, SNAI1, SP5, TP63, ZHX3

Column: supp_gkt585_nar-00881-a-2013-File013.xlsx-Sheet1-Unnamed_2
Caption: Supplementary Data
Genes (51): ACAT2, ADRB2, ANKH, ANKRD11, AXIN2, BMP2, BMP4, BMPR2, CA9, CFTR, CTNNBIP1, CYP26B1, DHCR7, DKK3, ECM1, ENPP1, EPHA2, FAM20C, FGFR2, GLI2, GLI3, GPNMB, HDAC4, HDAC5, HMGCR, HOXA2, IDI1, IDI2, IL6, IL6R, INSIG1, LEF1, LTBP3, MGP, MINPP1, MVD, NPR2, NSDHL, OSR2, PDLIM7, PTGER4, PTGS2, PTH1R, PTN, RARB, SMAD3, SNAI1, SOX9, SP5, TP63, ZHX3

Column: supp_gkt585_nar-00881-a-2013-File010.xlsx-Human_data-Name
Caption: Supplementary Data
Genes (321): A2M, ABCB1, ACE, ACE2, ACER2, ACSL5, ACTL8, ADAM19, ADAMTS15, ADAMTSL4, ADGRF4, ADGRG2, ADHFE1, ADSS1, AKR1C1, AKR1C3, AKR1C4, ALDH1A3, ALDH3A1, ALDH3B1, ALPK3, ANKRD1, ANKRD11, ANP32E, ANXA9, AQP6, ARFIP2, ARHGDIB, ATG16L1, ATP2B1, ATP6V0A4, ATP6V1E2, B4GALNT2, B4GALT4, BCAS1, BDH1, BEND6, BHLHE41, BICDL1, BMERB1, BMP2, BRINP3, BTD, C1QTNF6, C1S, C1orf162, C3orf52, CAMK2B, CAPN5, CARD6, CASP9, CBX6, CCL20, CCNA1, CD101, CDHR3, CEMIP2, CES3, CHST11, CLGN, CLIP4, COL1A1, COL5A1, COLQ, CPEB4, CRB1, CREM, CRY2, CRYAB, CSK, CYP24A1, DAW1, DCBLD1, DDO, DERL3, DES, DHRS7C, DHX34, DRC12, DRP2, DSC2, DTNB, ECM1, EDRF1, EGF, EHF, ELAPOR1, EPG5, EPGN, ERP27, ESPN, ESR1, F2R, F3, FAM120C, FAM167A, FAM222B, FAP, FBN1, FEZ2, FGFR2, FNDC3B, FOLR1, FOLR3, FOXN4, FOXP2, FSTL1, GABBR2, GABRE, GALNT5, GATA3, GCNT3, GET1, GKN1, GLI3, GLIPR1, GLIS3, GNAZ, GNG4, GPCPD1, GRK6, GXYLT1, H2BC17, H3-3B, HAS2, HDAC4, HHAT, HKDC1, HOXA2, HOXD10, HPD, HR, HTR1D, HYCC2, IDO2, IFNA1, IFRD1, IGFBP1, IGFBP6, IGSF1, IL2RG, IL6R, IL7R, INHBB, INPP4B, INSR, ITGA11, ITGA2, ITGB6, ITGB8, KATNAL2, KCNC4, KCNJ11, KCNJ14, KCNK16, KDM7A, KIF3C, KPNA5, KRT10, KRT15, KRT16, KRT81, KRT83, LEPR, LMBR1L, LMCD1, LNPK, LONRF2, LRRC15, MAGEC2, MAP2K6, MAT1A, MATN3, MB, MBD2, MBOAT1, MEF2D, MID2, MLLT3, MRAP, MSI2, MVB12B, MVP, MYLIP, MYLK3, MYO16, NCOA7, NDUFAF6, NEK10, NFATC1, NHLRC3, NIPAL1, NNMT, NPAS1, NR4A2, NRARP, NRG1, NRG4, NT5E, NUP58, NUS1, OAF, ODF2L, OPHN1, OPN3, OSBPL7, P2RX4, PANX2, PAX8, PBXIP1, PDIA5, PGBD5, PGM2L1, PHEX, PHF21B, PIGL, PITHD1, PLA2G4C, PLA2R1, PLAC1, PLAT, PLEKHN1, PLPP3, PLXNA2, POFUT3, POLR1D, PPP1R26, PPP2R3B, PRDM16, PRICKLE1, PROSER2, PRRG2, PRSS8, PSG1, PSG11, PSG2, PSG3, PSG4, PSG6, PSG7, PSG9, PTGER3, PTPRZ1, PZP, QPCT, QPRT, QSOX1, RAE1, RAET1E, RALBP1, RASD1, RBPMS, RECK, RFX2, RHEBL1, SAA1, SACK1A, SBK1, SBSPON, SCD5, SCN1B, SEC24D, SEMA3C, SERTAD4, SFMBT2, SH3TC2, SHISA3, SIVA1, SLC25A44, SLC35D2, SLC6A17, SLC7A5, SNAP25, SNTG2, SORBS2, SOX15, SPRED1, ST14, ST8SIA5, STPG1, STRA6, SULF1, SULT2B1, SV2B, SYNE1, SYTL3, TAGLN, TBC1D8B, TBX1, TEKT5, TEX36, TGFBI, TGM2, THAP2, THBD, TIMM17B, TLE6, TMC7, TMEM143, TNNC1, TNS4, TRAK1, TTYH3, UBA7, UBALD2, UGCG, UNC93B1, UPK1B, UPK2, USP15, USP40, VTCN1, VXN, WWOX, YOD1, ZFP90, ZFYVE26, ZNF32, ZNF501, ZNF831, ZRANB3

Column: supp_gkt585_nar-00881-a-2013-File010.xlsx-Human_data-EnsEMBL
Caption: Supplementary Data
Genes (326): A2M, ABCB1, ACE, ACE2, ACER2, ACSL5, ACTL8, ADAM19, ADAMTS15, ADAMTSL4, ADGRF4, ADGRG2, ADHFE1, ADSS1, AKR1C1, AKR1C3, AKR1C4, ALDH1A3, ALDH3A1, ALDH3B1, ALPK3, ANKRD1, ANKRD11, ANP32E, ANXA9, AQP6, ARFIP2, ARHGDIB, ATG16L1, ATP2B1, ATP6V0A4, ATP6V1E2, B4GALNT2, B4GALT4, BCAS1, BDH1, BEND6, BHLHE41, BICDL1, BMERB1, BMP2, BRINP3, BTD, C1QTNF6, C1S, C1orf162, C3orf52, CAMK2B, CAPN5, CARD6, CASP9, CBX6, CCL20, CCNA1, CD101, CDHR3, CEMIP2, CES3, CHST11, CLGN, CLIP4, CMIP, COL1A1, COL5A1, COLQ, CPEB4, CRB1, CREM, CRY2, CRYAB, CSK, CYP24A1, DAW1, DCBLD1, DDO, DERL3, DES, DHRS7C, DHX34, DRC12, DRP2, DSC2, DTNB, ECM1, EDRF1, EGF, EHF, ELAPOR1, EPG5, EPGN, ERP27, ESPN, ESR1, F2R, F3, FAM120C, FAM167A, FAM222B, FAP, FBN1, FEZ2, FGFR2, FLVCR2, FNDC3B, FOLR1, FOLR3, FOXN4, FOXP2, FSTL1, GABBR2, GABRE, GALNT5, GATA3, GCNT3, GET1, GKN1, GLI3, GLIPR1, GLIS3, GNAZ, GNG4, GPCPD1, GRK6, GXYLT1, H3-3B, HAS2, HDAC4, HHAT, HKDC1, HOXA2, HOXD10, HPD, HR, HTR1D, HYCC2, IDO2, IFNA1, IFRD1, IGFBP1, IGFBP6, IGSF1, IL2RG, IL6R, IL7R, INHBB, INPP4B, INSR, ITGA11, ITGA2, ITGB6, ITGB8, KATNAL2, KCNC4, KCNJ11, KCNJ14, KCNK16, KDM7A, KIF3C, KPNA5, KRT10, KRT15, KRT16, KRT81, KRT83, LEPR, LMBR1L, LMCD1, LNPK, LONRF2, LRRC15, MAGEC2, MAP2K6, MAT1A, MATN3, MB, MBD2, MBOAT1, MEF2D, MID2, MLLT3, MRAP, MSI2, MVB12B, MVP, MYLIP, MYLK3, MYO16, NCOA7, NDUFAF6, NEK10, NFATC1, NHLRC3, NIPAL1, NNMT, NPAS1, NR4A2, NRARP, NRG1, NRG4, NSG1, NT5E, NUP58, NUS1, OAF, ODF2L, OPHN1, OPN3, OSBPL7, P2RX4, PANX2, PAX8, PBXIP1, PDIA5, PGBD5, PGM2L1, PHEX, PHF21B, PIGL, PITHD1, PLA2G4C, PLA2R1, PLAC1, PLAT, PLEKHN1, PLPP3, PLPPR4, PLXNA2, POFUT3, POLR1D, PPP1R26, PPP2R3B, PRDM16, PRICKLE1, PROSER2, PRRG2, PRSS8, PSG1, PSG11, PSG2, PSG3, PSG4, PSG6, PSG7, PSG9, PTGER3, PTPRZ1, PZP, QPCT, QPRT, QSOX1, RAE1, RAET1E, RALBP1, RASD1, RBPMS, RECK, RFX2, RHEBL1, SAA1, SACK1A, SBK1, SBSPON, SCD5, SCN1B, SEC24D, SEMA3C, SEPTIN9, SERTAD4, SFMBT2, SH3TC2, SHISA3, SIVA1, SLC25A44, SLC35D2, SLC51B, SLC6A17, SLC7A5, SNAP25, SNTG2, SORBS2, SOX15, SPRED1, ST14, ST8SIA5, STPG1, STRA6, SULF1, SULT2B1, SV2B, SYNE1, SYTL3, TAGLN, TBC1D8B, TBX1, TEKT5, TEX36, TGFBI, TGM2, THAP2, THBD, TIMM17B, TLE6, TMC7, TMEM143, TNNC1, TNS4, TRAK1, TTYH3, UBA7, UBALD2, UGCG, UNC93B1, UPK1B, UPK2, USP15, USP40, VTCN1, VXN, WWOX, YOD1, ZFP90, ZFYVE26, ZNF32, ZNF501, ZNF831, ZRANB3

Column: supp_gkt585_nar-00881-a-2013-File010.xlsx-Human_data-Name_1
Caption: Supplementary Data
Genes (1354): A2M, AACS, AAMDC, ABCA1, ABCA4, ABCA5, ABCB1, ABCC2, ABCC3, ABCG2, ABCG4, ABHD16B, ABI2, ABL2, ABLIM2, ABLIM3, ABR, ACADM, ACAT2, ACE2, ACER2, ACSL5, ACTA2, ACYP2, ADAMTS20, ADARB1, ADD2, ADD3, ADGRB2, ADGRF4, ADM2, ADPRHL1, ADRA1B, ADRB2, AGA, AGAP1, AGPAT3, AGR2, AHCYL1, AHNAK, AHNAK2, AHR, AIG1, AJUBA, AKAP13, ALDH3A1, ALDH5A1, ALDOC, AMIGO1, AMIGO2, AMZ2, ANK2, ANKH, ANKRD11, ANKRD13B, ANKRD13C, ANKRD13D, ANKRD42, ANKRD44, ANTXR2, ANXA10, ANXA9, AOC2, AOX1, APBB1IP, APH1B, APLP1, APOBEC3B, APOL1, APOL2, APPBP2, ARC, ARFGEF3, ARFIP2, ARG2, ARHGAP28, ARHGAP31, ARHGAP35, ARHGDIB, ARHGEF17, ARHGEF2, ARHGEF37, ARHGEF40, ARHGEF9, ARID3B, ARK2C, ARL14, ARL2BP, ARL6IP5, ARL6IP6, ARMC8, ARMH4, ARPIN-AP3S2, ARSB, ARSD, ARSJ, ART5, ASAH2B, ASB6, ASB9, ASMTL, ASPNAT, ASRGL1, ATAD2B, ATF3, ATF6, ATG2B, ATG5, ATOSB, ATP6AP2, ATP6V1C1, ATP8B2, ATP9A, ATRAID, ATRX, ATXN7L1, AXIN2, AXL, B3GLCT, B4GALNT1, B4GALNT2, B4GALT5, B4GALT6, B4GALT7, BACE1, BAG2, BATF3, BAZ2B, BBS2, BCAR1, BCAS4, BCKDHB, BCL2L15, BEAN1, BEND4, BEND6, BEX2, BFSP1, BHLHA15, BHLHE41, BICD1, BLOC1S6, BLTP1, BMP2, BMP4, BMPR2, BRPF1, BTBD19, BTBD2, BTD, BTK, BTN3A1, BTN3A2, BTN3A3, BTRC, C19orf47, C1GALT1, C1QL4, C1R, C1RL, C1S, C1orf21, C21orf91, CA11, CA9, CABCOCO1, CACNA1D, CACNA1H, CACNA2D2, CACNB2, CACNB3, CACNG6, CAMK2B, CAMK2D, CAMK2G, CAMTA2, CAP2, CAPN15, CAPRIN2, CAPZB, CARF, CARMIL2, CARS1, CASP9, CAV1, CBLN3, CBR3, CBX7, CCDC159, CCDC174, CCDC34, CCDC40, CCDC57, CCDC68, CCDC80, CCDC88C, CCDC92, CCL20, CCNG2, CD44, CD47, CD83, CD99L2, CDC25A, CDC42EP2, CDC42EP3, CDCA7L, CDH23, CDHR3, CDHR5, CDK19, CDK5R2, CDKL1, CDKL5, CDKN2B, CDKN2C, CDON, CEACAM19, CEBPD, CELSR1, CELSR2, CEP135, CEP57L1, CEP78, CERS4, CFAP263, CFAP43, CFTR, CGNL1, CHAC1, CHCHD7, CHD1, CHD7, CHST13, CISH, CLCNKA, CLDN3, CLGN, CLIP2, CLPB, CLSTN1, CLU, CNEP1R1, CNOT4, CNPY4, CNTF, CNTNAP1, CNTRL, COBL, COBLL1, COL26A1, COL3A1, COL4A5, COL4A6, COL5A1, COL5A2, COL6A1, COL8A2, COMMD2, COPZ2, COQ10B, CORO2B, CORO7, COX6B2, COX7C, CPD, CPE, CPEB1, CPEB2, CPEB4, CRB1, CRCP, CREG2, CRIP2, CRLF1, CRYBG2, CRYM, CSPG4, CTIF, CTNNBIP1, CTRL, CTSB, CTSF, CTSH, CUL5, CXCL1, CXCL11, CXCL2, CXCL8, CYB5B, CYBRD1, CYFIP2, CYLD, CYP1A1, CYP26B1, CYP2U1, CYREN, DAAM1, DAP, DBP, DCAF10, DCAF6, DCAKD, DCK, DCN, DCUN1D1, DDIT3, DENND1A, DENND6B, DEPTOR, DESI2, DGAT2, DGKD, DGLUCY, DGUOK, DHCR7, DHODH, DHRS3, DHRSX, DIS3, DKK3, DLG2, DLL4, DNAH11, DNAH14, DNAH3, DNAJA4, DNAJB5, DNAJC18, DNHD1, DNMT3B, DOCK10, DPH6, DRC3, DSC2, DST, DTNB, DUSP2, DUSP3, DUSP4, DUSP5, DUSP6, DUSP8, DYNC1I1, DZIP1L, EBF4, ECM1, EDN2, EDNRA, EDRF1, EEF1D, EFNA1, EFNB2, EFR3B, EIF1AD, EIF3K, ELAPOR2, ELOVL5, EMID1, EMP1, ENDOD1, ENO2, ENO3, ENPP1, EPB41L1, EPB41L4B, EPB41L5, EPDR1, EPHA2, EPHA5, EPHB2, EPN2, ERAP2, EREG, ERLIN2, ERO1A, ERO1B, ERP27, ETFBKMT, EXD3, EXOC5, EXT2, F2R, F8, FA2H, FAABTP, FAM107B, FAM111A, FAM120A, FAM120C, FAM167A, FAM171A1, FAM171B, FAM174B, FAM20C, FAM219A, FAM234A, FAM234B, FAM241B, FAP, FAR1, FAR2, FARP1, FASN, FBLN1, FBLN7, FBN1, FBRSL1, FBXL12, FBXL17, FBXL20, FBXO21, FBXO32, FBXO4, FBXO43, FBXW10, FCGRT, FECH, FEZ1, FEZ2, FGF5, FGFBP1, FGFR2, FHAD1, FHL1, FIG4, FLT3LG, FMNL3, FNDC3B, FNDC4, FNTB, FOSB, FOSL2, FOXP2, FREM2, FRMD6, FST, FUNDC2, FUT8, FYCO1, FYRD1, FZD5, FZD6, FZD7, FZD8, GABBR2, GABPB2, GABRA3, GABRR2, GADD45A, GALR2, GARIN1A, GARIN1B, GARIN5A, GARNL3, GAS6, GAS7, GATM, GBP1, GBP2, GBP3, GCA, GCNT1, GCNT2, GDA, GDF15, GEM, GJB2, GKN1, GLCE, GLI2, GLI3, GLIPR1, GLIS3, GLS, GM2A, GMEB1, GMFB, GNAO1, GNAZ, GPCPD1, GPLD1, GPNMB, GPR155, GPR157, GPR176, GPR18, GPR3, GPR50, GPRASP2, GPT, GPT2, GRAMD1B, GRB10, GRID1, GRIK2, GRK4, GSTM4, GSTZ1, GXYLT1, H2AC16, H2AC6, H2BC11, H2BC12L, H2BC13, H2BC14, H2BC15, H2BC17, H2BC21, H2BC26, H2BC3, H2BC5, H2BC9, H3C8, H4C6, H4C8, H6PD, HACD2, HAS2, HAS3, HBA1, HDAC4, HDAC5, HECTD2, HEXB, HFE, HIC2, HIVEP2, HLCS, HMBOX1, HMGCR, HMOX1, HNF4G, HOMER2, HOMEZ, HOXA13, HOXA2, HOXB13, HOXC5, HPCAL4, HPD, HRH1, HS3ST3A1, HS3ST3B1, HSD17B14, HSD17B7, HSF2, HSPBAP1, HTRA1, HVCN1, HYAL1, ICA1, ICA1L, IDE, IDI1, IDI2, IFI6, IFIH1, IFNAR1, IFT140, IFT46, IFT74, IFT81, IGF2BP3, IGFBP6, IGIP, IGSF1, IGSF3, IKBIP, IKZF5, IL10RA, IL11, IL15, IL18BP, IL18R1, IL22RA1, IL4R, IL6, IL6R, INAVA, INHA, INHBB, INHBE, INO80, INPP4B, INSIG1, INSL3, INSYN1, IP6K2, IQCK, IQSEC2, IRAK2, IRF9, IRX3, ISL2, ITFG1, ITGA2, ITGA7, ITGB8, ITM2C, ITPRID2, JAG1, JAK3, JAKMIP1, JAKMIP3, JAZF1, JCAD, JUN, KAT2B, KATNAL2, KAZN, KCNAB2, KCNC4, KCNF1, KCNJ14, KCNK1, KCNK15, KCNMB3, KCNQ1, KIAA0040, KIAA0319, KIAA0513, KICS2, KIDINS220, KIF1B, KIF3A, KIF3C, KIF9, KIFAP3, KLF12, KLF4, KLF6, KLF9, KLHDC10, KLHL18, KLHL26, KLHL5, KLK1, KLRC1, KMO, KNDC1, KRCC1, KRT10, KRT13, KRT14, KRT15, KRT81, KSR2, L1CAM, LAMA2, LAMA4, LAMP2, LAMP3, LARP1B, LARP6, LDAH, LDHAL6B, LDLR, LEF1, LEPR, LGALS8, LGR5, LGR6, LHFPL6, LHPP, LHX9, LIF, LINS1, LIPH, LITAF, LMBR1, LMTK1, LMTK2, LNPK, LOXL4, LPAR3, LPCAT1, LPP, LRGUK, LRPAP1, LRRC27, LRRC49, LRRC58, LRRCC1, LRRN2, LTBP2, LTBP3, LTBP4, LTV1, LY6E, LYNX1, LYPD6, LYRM7, MAB21L3, MACROD1, MAGEB6, MAGEE1, MAN1C1, MAN2B2, MANSC1, MAP2, MAP2K6, MAP3K8, MAPKBP1, MARVELD1, MAST4, MATCAP2, MATN3, MCAM, MCOLN2, MCPH1, MDFIC, MDGA1, MDH1B, MDM2, MED8, MEGF6, MEGF8, MET, METTL2B, MFSD6, MGAT5B, MGP, MINPP1, MKNK2, MLIP, MMD, MMP11, MMP16, MMP19, MMP24, MMP28, MNT, MOB1A, MOB1B, MOB3B, MORN4, MOSPD2, MOV10, MPDZ, MRAS, MRGPRF, MRNIP, MROH8, MSRA, MSRB2, MT1E, MT2A, MTA1, MTF1, MTMR1, MTSS2, MTUS1, MUC1, MUC2, MVB12B, MVD, MX1, MXD1, MXRA7, MYBL1, MYEOV, MYH14, MYLK, MYO1D, MYO5A, MYOCD, MYRF, MYSM1, MYT1, NABP1, NACA, NACC2, NALCN, NAP1L2, NAP1L3, NAT1, NAT2, NAT9, NAV2, NBAS, NCOA7, NDRG4, NDUFAF7, NEBL, NECAB2, NEDD9, NEK11, NETO2, NFATC1, NFATC2IP, NFKBIE, NFKBIZ, NIBAN1, NICN1, NIN, NIPAL3, NLGN2, NLN, NLRX1, NMNAT1, NMNAT2, NMT2, NOCT, NOL3, NPAS1, NPHP3, NPPA, NPPB, NPR2, NPTX1, NPTXR, NQO1, NR1D1, NR1D2, NR4A2, NR5A2, NRG4, NRP1, NRSN2, NRTN, NSDHL, NSFL1C, NSMCE4A, NT5E, NTMT1, NUP42, NXPE3, OCEL1, ODR4, OLFM2, OLFML2A, OLFML2B, ONECUT2, OPN3, OR2B6, ORC3, OSBPL3, OSR2, OTUD4, OXCT1, P2RX4, P2RY6, P4HA3, PACS2, PAFAH1B1, PALMD, PANX2, PAPPA, PAQR8, PARP16, PAX2, PAX8, PAXBP1, PBLD, PCDH11X, PCDH11Y, PCDHB13, PCDHB14, PCDHB2, PCDHB3, PCDHB9, PCDHGA1, PCGF5, PCNX2, PCYOX1L, PDCD6IP, PDE4D, PDE4DIP, PDE9A, PDGFC, PDLIM7, PDP1, PDZD2, PDZK1IP1, PEMT, PER2, PHLDA1, PHTF2, PHYHD1, PIEZO2, PIGK, PIGX, PIK3C2B, PIK3IP1, PKD2, PLAAT4, PLAGL2, PLCD3, PLK3, PLPP2, PLPP7, PMEPA1, PNMA2, PNPLA4, POC1B, POFUT3, POGK, POGLUT3, POLM, POLR3A, POLR3D, POLR3GL, POSTN, POU2AF3, POU2F3, POU6F1, PPEF1, PPFIA4, PPIC, PPM1L, PPP2R2C, PRDM1, PRDM16, PRDM2, PRELID2, PRICKLE1, PRKAG2, PRODH, PROS1, PROZ, PRR15, PRRG2, PSD4, PSG1, PSG11, PSG2, PSG3, PSG4, PSG6, PSG7, PSG9, PTGER4, PTGS2, PTH1R, PTN, PTPRE, PTPRF, PTRH2, PTTG1IP, PTX3, PXDN, PXYLP1, PYROXD2, PZP, QDPR, QPCT, QRFP, QSOX1, RAB11FIP2, RAB18, RAB22A, RAB3IL1, RAB40B, RABGAP1L, RALGAPA2, RALGPS1, RARB, RASD1, RASGEF1C, RASGRF1, RASGRP3, RASSF2, RASSF5, RAVER2, RBM45, RBPMS, RCAN1, RCHY1, REEP5, REPS2, RETREG1, RFPL1, RFTN1, RGS11, RGS12, RGS16, RGS2, RGS5, RHBDL2, RHOT1, RILPL1, RIMS3, RNASE4, RNASEL, RND3, RNF112, RNF125, RNF138, RNF145, RNF213, RNF217, RNF32, RNFT2, RNLS, ROR1, ROS1, RPP30, RREB1, RRH, RRM2, RTN4RL1, RTTN, RUNDC3A, RUSC2, RWDD1, RYR2, S100A13, SAA1, SACK1A, SALL2, SAMD4A, SAMD9, SAMD9L, SAMTOR, SAP30BP, SAR1A, SCARB2, SCD5, SCN4B, SCNN1A, SCPEP1, SCRN1, SCYL3, SDC3, SDC4, SEC16A, SEC24D, SEL1L3, SELENOP, SEMA3C, SEMA6D, SERPINE2, SERPING1, SERPINH1, SERPINI1, SERTAD4, SESN2, SEZ6L2, SF3A1, SFXN3, SGSM1, SH2B3, SH3BP2, SH3BP4, SH3D19, SH3RF1, SH3RF2, SH3YL1, SHANK2, SHC3, SHLD2, SHROOM3, SIRT7, SKIL, SKOR1, SLAIN2, SLC12A3, SLC19A3, SLC1A3, SLC1A4, SLC25A40, SLC25A42, SLC35A5, SLC35B4, SLC35C1, SLC35F3, SLC39A11, SLC41A3, SLC44A1, SLC48A1, SLC67A1, SLC6A6, SLC7A7, SLCO1A2, SLCO2A1, SLFNL1, SMAD3, SMARCE1, SMIM14, SMIM19, SMOX, SMPD1, SMPDL3A, SNAI1, SNAP25, SND1, SNED1, SNX3, SOBP, SOCS3, SOD3, SORL1, SORT1, SOX13, SOX15, SOX9, SP5, SP6, SPATA2, SPATA6, SPRED2, SPRY2, SPRY4, SQSTM1, SRD5A1, SRD5A3, SRF, SRI, SRPX, SRRM3, SS18L1, SSTR1, SSTR2, ST3GAL1, ST3GAL3, ST6GALNAC2, STAC3, STAG3, STEAP2, STK24, STK39, STK40, STOX1, STOX2, STRA6, STX17, STX2, STX3, SUMF1, SUSD2, SUSD4, SV2B, SVEP1, SYCP2, SYNGR1, SYNGR3, SYNM, SYNPO, SYNPO2, SYT12, TAF5, TAF5L, TAF9B, TAS2R5, TASP1, TBC1D8B, TBC1D9, TBPL1, TBX1, TBX4, TCAIM, TCEAL1, TCEAL4, TCTN1, TDRD10, TDRD9, TEF, TENT5A, TENT5B, TERT, TEX19, TEX36, TFR2, TGFBI, THAP2, THBD, TIMP4, TINAGL1, TJP3, TLCD4, TLE1, TLL1, TLNRD1, TLR3, TM2D2, TM2D3, TM4SF4, TMCC3, TMEM106B, TMEM123, TMEM139, TMEM14A, TMEM151A, TMEM181, TMEM237, TMEM254, TMEM266, TMEM39A, TMEM41A, TMEM59L, TMEM62, TMEM63B, TMEM79, TMEM86A, TMEM87B, TMEM8B, TMEM9B, TMIE, TMPRSS3, TMTC3, TMTC4, TMX4, TNFAIP2, TNFAIP8, TNFRSF19, TNFRSF1B, TNFRSF21, TNFSF10, TNKS, TNNC1, TNPO2, TNRC6A, TNRC6B, TNS2, TNS3, TNS4, TOGARAM1, TP63, TPD52L1, TPM3, TPP1, TPR, TPST1, TRABD2A, TRAK2, TRANK1, TRAPPC10, TRAPPC14, TRIB3, TRIM11, TRIM14, TRIM2, TRIM35, TRIM9, TRMT11, TRPC1, TRPC3, TRPM4, TSC22D3, TSNAXIP1, TSPAN10, TSPAN12, TSPAN2, TSPAN4, TSPOAP1, TTC39B, TTC9C, TTLL1, TTLL4, TTLL7, TUBGCP2, TVP23B, TWF1, TXNRD2, UACA, UBA1, UBA7, UBALD1, UBE2D2, UBLCP1, UGCG, ULK2, UNC93B1, UPK1A, UPK1B, UPP1, UQCRB, USP13, USP2, USP36, USP38, USP45, USP6NL, UTP25, UVSSA, VAMP2, VAMP4, VASH2, VAV2, VAV3, VCF1, VEGFC, VEZF1, VGLL3, VGLL4, VPS13C, VPS13D, VPS18, VPS26B, VPS54, VSIG10L, VTCN1, WBP4, WDFY1, WDR20, WDR54, WDTC1, WIPF1, WNK1, WNK2, WNT10A, WNT5A, WNT5B, WSB1, WWC2, XPNPEP3, XPR1, YAP1, YES1, YOD1, YPEL1, YRDC, ZBED4, ZBED8, ZBTB20, ZCCHC10, ZCWPW1, ZDHHC14, ZER1, ZFHX2, ZFP36, ZFP36L1, ZFP90, ZFYVE28, ZHX3, ZMYND15, ZNF114, ZNF155, ZNF184, ZNF185, ZNF195, ZNF25, ZNF263, ZNF268, ZNF280D, ZNF346, ZNF385B, ZNF395, ZNF397, ZNF552, ZNF57, ZNF584, ZNF599, ZNF652, ZNF718, ZNF749, ZNF789, ZNF8, ZNF814, ZP3, ZSCAN18, ZSCAN31, ZYG11B

Column: supp_gkt585_nar-00881-a-2013-File010.xlsx-Human_data-EnsEMBL_1
Caption: Supplementary Data
Genes (1358): A2M, AACS, AAMDC, ABCA1, ABCA4, ABCA5, ABCB1, ABCC2, ABCC3, ABCG2, ABCG4, ABHD16B, ABI2, ABL2, ABLIM2, ABLIM3, ABR, ACADM, ACAT2, ACE2, ACER2, ACSL5, ACTA2, ACYP2, ADAMTS20, ADARB1, ADD2, ADD3, ADGRB2, ADGRF4, ADM2, ADPRHL1, ADRA1B, ADRB2, AGA, AGAP1, AGPAT3, AGR2, AHCYL1, AHNAK, AHNAK2, AHR, AIG1, AJUBA, AKAP13, ALDH3A1, ALDH5A1, ALDOC, AMIGO1, AMIGO2, AMZ2, ANK2, ANKH, ANKRD11, ANKRD13B, ANKRD13C, ANKRD13D, ANKRD42, ANKRD44, ANTXR2, ANXA10, ANXA9, AOC2, AOX1, APBB1IP, APH1B, APLP1, APOBEC3B, APOL1, APOL2, APPBP2, ARC, ARFGEF3, ARFIP2, ARG2, ARHGAP28, ARHGAP31, ARHGAP35, ARHGDIB, ARHGEF17, ARHGEF2, ARHGEF37, ARHGEF40, ARHGEF9, ARID3B, ARK2C, ARL14, ARL2BP, ARL6IP5, ARL6IP6, ARMC8, ARMH4, ARPIN-AP3S2, ARSB, ARSD, ARSJ, ART5, ASAH2B, ASB6, ASB9, ASMTL, ASPNAT, ASRGL1, ATAD2B, ATF3, ATF6, ATG2B, ATG5, ATOSB, ATP6AP2, ATP6V1C1, ATP8B2, ATP9A, ATRAID, ATRX, ATXN7L1, AXIN2, AXL, B3GLCT, B4GALNT1, B4GALNT2, B4GALT5, B4GALT6, B4GALT7, BACE1, BAG2, BAIAP2L1, BATF3, BAZ2B, BBS2, BCAR1, BCAS4, BCKDHB, BCL2L15, BEAN1, BEND4, BEND6, BEX2, BFSP1, BHLHA15, BHLHE41, BICD1, BLOC1S6, BLTP1, BMP2, BMP4, BMPR2, BRPF1, BTBD19, BTBD2, BTD, BTK, BTN3A1, BTN3A2, BTN3A3, BTRC, C19orf47, C1GALT1, C1QL4, C1R, C1RL, C1S, C1orf21, C21orf91, CA11, CA9, CABCOCO1, CACNA1D, CACNA1H, CACNA2D2, CACNB2, CACNB3, CACNG6, CAMK2B, CAMK2D, CAMK2G, CAMTA2, CAP2, CAPN15, CAPRIN2, CAPZB, CARF, CARMIL2, CARS1, CASP9, CAV1, CBLN3, CBR3, CBX7, CCDC159, CCDC174, CCDC34, CCDC40, CCDC57, CCDC68, CCDC80, CCDC88C, CCDC92, CCL20, CCNG2, CD44, CD47, CD83, CD99L2, CDC25A, CDC42EP2, CDC42EP3, CDCA7L, CDH23, CDHR3, CDHR5, CDK19, CDK5R2, CDKL1, CDKL5, CDKN2B, CDKN2C, CDON, CEACAM19, CEBPD, CELSR1, CELSR2, CEP135, CEP57L1, CEP78, CERS4, CFAP263, CFAP43, CFTR, CGNL1, CHAC1, CHCHD7, CHD1, CHD7, CHMP3, CHST13, CHURC1-FNTB, CISH, CLCNKA, CLDN3, CLGN, CLIP2, CLPB, CLSTN1, CLU, CMIP, CNEP1R1, CNOT4, CNPY4, CNTF, CNTNAP1, CNTRL, COBL, COBLL1, COL26A1, COL3A1, COL4A5, COL4A6, COL5A1, COL5A2, COL6A1, COL8A2, COMMD2, COPZ2, COQ10B, CORO2B, CORO7-PAM16, COX6B2, COX7C, CPD, CPE, CPEB1, CPEB2, CPEB4, CRB1, CRCP, CREG2, CRIP2, CRLF1, CRYBG2, CRYM, CSPG4, CTIF, CTNNBIP1, CTRL, CTSB, CTSF, CTSH, CUL5, CXCL1, CXCL11, CXCL2, CXCL8, CYB5B, CYBRD1, CYFIP2, CYLD, CYP1A1, CYP26B1, CYP2U1, CYREN, DAAM1, DAP, DBP, DCAF10, DCAF6, DCAKD, DCK, DCN, DCUN1D1, DDIT3, DENND1A, DENND6B, DEPTOR, DESI2, DGAT2, DGKD, DGLUCY, DGUOK, DHCR7, DHODH, DHRS3, DHRSX, DIS3, DKK3, DLG2, DLL4, DNAH11, DNAH14, DNAH3, DNAJA4, DNAJB5, DNAJC18, DNHD1, DNMT3B, DOCK10, DPH6, DRC3, DSC2, DST, DTNB, DUSP2, DUSP3, DUSP4, DUSP5, DUSP6, DUSP8, DYNC1I1, DZIP1L, EBF4, ECM1, EDN2, EDNRA, EDRF1, EEF1D, EFNA1, EFNB2, EFR3B, EIF1AD, EIF3K, ELAPOR2, ELOVL5, EMID1, EMP1, ENDOD1, ENO2, ENO3, ENPP1, EPB41L1, EPB41L4B, EPB41L5, EPDR1, EPHA2, EPHA5, EPHB2, EPN2, ERAP2, EREG, ERLIN2, ERO1A, ERO1B, ERP27, ETFBKMT, EXD3, EXOC5, EXT2, F2R, F8, FA2H, FAABTP, FAM107B, FAM111A, FAM120A, FAM120C, FAM167A, FAM171A1, FAM171B, FAM174B, FAM20C, FAM219A, FAM220A, FAM234A, FAM234B, FAM241B, FAP, FAR1, FAR2, FARP1, FASN, FBLN1, FBLN7, FBN1, FBRSL1, FBXL12, FBXL17, FBXL20, FBXO21, FBXO32, FBXO4, FBXO43, FBXW10, FCGRT, FECH, FEZ1, FEZ2, FGF5, FGFBP1, FGFR2, FHAD1, FHL1, FIG4, FLT3LG, FMNL3, FNDC3B, FNDC4, FOSB, FOSL2, FOXP2, FREM2, FRMD6, FST, FTCDNL1, FUNDC2, FUT8, FYCO1, FYRD1, FZD5, FZD6, FZD7, FZD8, GABBR2, GABPB2, GABRA3, GABRR2, GADD45A, GALR2, GARIN1A, GARIN1B, GARIN5A, GARNL3, GAS6, GAS7, GATM, GBP1, GBP2, GBP3, GCA, GCNT1, GCNT2, GDA, GDF15, GEM, GJB2, GKN1, GLCE, GLI2, GLI3, GLIPR1, GLIS3, GLS, GM2A, GMEB1, GMFB, GNAO1, GNAZ, GPCPD1, GPLD1, GPNMB, GPR155, GPR157, GPR176, GPR18, GPR3, GPR50, GPRASP2, GPT, GPT2, GRAMD1B, GRB10, GRID1, GRIK2, GRK4, GSTM4, GSTZ1, GXYLT1, H2AC6, H2BC11, H2BC12L, H2BC13, H2BC15, H2BC21, H2BC26, H2BC4, H2BC5, H4C8, H6PD, HACD2, HAS2, HAS3, HBA1, HDAC4, HDAC5, HECTD2, HEXB, HFE, HIC2, HIVEP2, HLCS, HMBOX1, HMGCR, HMOX1, HNF4G, HOMER2, HOXA13, HOXA2, HOXB13, HOXC4, HPCAL4, HPD, HRH1, HS3ST3A1, HS3ST3B1, HSD17B14, HSD17B7, HSF2, HSPBAP1, HTRA1, HVCN1, HYAL1, ICA1, ICA1L, IDE, IDI1, IDI2, IFI6, IFIH1, IFNAR1, IFT140, IFT46, IFT74, IFT81, IGF2BP3, IGFBP6, IGIP, IGSF1, IGSF3, IKBIP, IKZF5, IL10RA, IL11, IL15, IL18BP, IL18R1, IL22RA1, IL4R, IL6, IL6R, INAVA, INHA, INHBB, INHBE, INO80, INPP4B, INSIG1, INSL3, INSYN1, IP6K2, IQCK, IQSEC2, IRAK2, IRF9, IRX3, ISL2, ITFG1, ITGA2, ITGA7, ITGB8, ITM2C, ITPRID2, JAG1, JAK3, JAKMIP1, JAKMIP3, JAZF1, JCAD, JUN, KAT2B, KATNAL2, KAZN, KCNAB2, KCNC4, KCNF1, KCNJ14, KCNK1, KCNK15, KCNMB3, KCNQ1, KIAA0040, KIAA0319, KIAA0513, KICS2, KIDINS220, KIF1B, KIF3A, KIF3C, KIF9, KIFAP3, KLF12, KLF4, KLF6, KLF9, KLHDC10, KLHL18, KLHL26, KLHL5, KLK1, KLRC1, KMO, KNDC1, KRCC1, KRT10, KRT13, KRT14, KRT15, KRT81, KSR2, L1CAM, LAMA2, LAMA4, LAMP2, LAMP3, LARP1B, LARP6, LDAH, LDHAL6B, LDLR, LEF1, LEPR, LGALS8, LGR5, LGR6, LHFPL6, LHPP, LHX9, LIF, LINS1, LIPH, LITAF, LMBR1, LMTK1, LMTK2, LNPK, LOXL4, LPAR3, LPCAT1, LPP, LRGUK, LRPAP1, LRRC27, LRRC49, LRRC58, LRRCC1, LRRN2, LTBP2, LTBP3, LTBP4, LTV1, LY6E, LYNX1, LYPD6, LYRM7, MAB21L3, MACROD1, MAGEB6, MAGEE1, MAN1C1, MAN2B2, MANSC1, MAP2, MAP2K6, MAP3K8, MAPKBP1, MARCHF1, MARCHF10, MARCHF5, MARVELD1, MAST4, MATCAP2, MATN3, MCAM, MCOLN2, MCPH1, MDFIC, MDGA1, MDH1B, MDM2, MED8, MEGF6, MEGF8, MET, METTL2B, MFSD6, MGAT5B, MGP, MINPP1, MKNK2, MLIP, MMD, MMP11, MMP16, MMP19, MMP24, MNT, MOB1A, MOB1B, MOB3B, MOK, MORN4, MOSPD2, MOV10, MPDZ, MRAS, MRGPRF, MRNIP, MROH8, MSRA, MSRB2, MT1E, MT2A, MTA1, MTF1, MTMR1, MTSS2, MTUS1, MUC1, MUC2, MVB12B, MVD, MX1, MXD1, MXRA7, MYBL1, MYEOV, MYH14, MYLK, MYO1D, MYO5A, MYOCD, MYRF, MYSM1, MYT1, NABP1, NACA, NACC2, NALCN, NAP1L2, NAP1L3, NAT1, NAT2, NAT9, NAV2, NBAS, NCOA7, NDRG4, NDUFAF7, NEBL, NECAB2, NEDD9, NEK11, NETO2, NFATC1, NFATC2IP, NFKBIE, NFKBIZ, NIBAN1, NICN1, NIN, NIPAL3, NLGN2, NLN, NLRX1, NMNAT1, NMNAT2, NMT2, NOCT, NOL3, NPAS1, NPHP3, NPPA, NPPB, NPR2, NPTX1, NPTXR, NQO1, NR1D1, NR1D2, NR4A2, NR5A2, NRG4, NRP1, NRSN2, NRTN, NSDHL, NSFL1C, NSMCE4A, NT5E, NTMT1, NUP42, NXPE3, OCEL1, ODR4, OLFM2, OLFML2A, OLFML2B, ONECUT2, OPN3, OR2B6, ORC3, OSBPL3, OSR2, OTUD4, OXCT1, P2RX4, P2RY6, P4HA3, PACS2, PAFAH1B1, PALMD, PANX2, PAPPA, PAQR8, PARP16, PAX2, PAX8, PAXBP1, PBLD, PCDH11X, PCDH11Y, PCDHB13, PCDHB14, PCDHB2, PCDHB3, PCDHB9, PCDHGA1, PCGF5, PCNX2, PCYOX1L, PDCD6IP, PDE4D, PDE4DIP, PDE9A, PDGFC, PDLIM7, PDP1, PDZD2, PDZK1IP1, PEMT, PER2, PHLDA1, PHTF2, PHYHD1, PIEZO2, PIGK, PIGX, PIK3C2B, PIK3IP1, PKD2, PLAAT4, PLAGL2, PLCD3, PLK3, PLPP2, PLPP7, PMEPA1, PNMA2, PNPLA4, POC1B, POFUT3, POGK, POGLUT3, POLM, POLR3A, POLR3D, POLR3GL, POSTN, POU2AF3, POU2F3, POU6F1, PPEF1, PPFIA4, PPIC, PPM1L, PPP2R2C, PRDM1, PRDM16, PRDM2, PRELID2, PRICKLE1, PRKAG2, PRODH, PROS1, PROZ, PRR15, PRRG2, PSD4, PSG1, PSG11, PSG2, PSG3, PSG4, PSG6, PSG7, PSG9, PTGER4, PTGS2, PTH1R, PTN, PTPRE, PTPRF, PTRH2, PTTG1IP, PTX3, PXDN, PXYLP1, PYROXD2, PZP, QDPR, QPCT, QRFP, QSOX1, RAB11FIP2, RAB18, RAB22A, RAB3IL1, RAB40B, RABGAP1L, RALGAPA2, RALGPS1, RARB, RASD1, RASGEF1C, RASGRF1, RASGRP3, RASSF2, RAVER2, RBM45, RBPMS, RCAN1, RCHY1, REEP5, REPS2, RETREG1, RFPL1, RFTN1, RGS11, RGS12, RGS16, RGS2, RGS5, RHBDL2, RHOT1, RILPL1, RIMS3, RNASEL, RND3, RNF112, RNF125, RNF138, RNF145, RNF213, RNF217, RNF227, RNF32, RNFT2, RNLS, ROR1, ROS1, RPP30, RREB1, RRH, RTN4RL1, RTTN, RUNDC3A, RUSC2, RWDD1, RYR2, S100A13, SAA1, SACK1A, SALL2, SAMD4A, SAMD9, SAMD9L, SAMTOR, SAP30BP, SAR1A, SCARB2, SCD5, SCN4B, SCNN1A, SCPEP1, SCRN1, SCYL3, SDC3, SDC4, SEC16A, SEC24D, SEL1L3, SELENOP, SELENOT, SEMA3C, SEMA6D, SEPTIN7, SEPTIN9, SERPINE2, SERPING1, SERPINH1, SERPINI1, SERTAD4, SESN2, SEZ6L2, SF3A1, SFXN3, SGSM1, SH2B3, SH3BP2, SH3BP4, SH3D19, SH3RF1, SH3RF2, SH3YL1, SHANK2, SHC3, SHLD2, SHROOM3, SIRT7, SKIL, SKOR1, SLAIN2, SLC12A3, SLC19A3, SLC1A3, SLC1A4, SLC25A40, SLC25A42, SLC35A5, SLC35B4, SLC35C1, SLC35F3, SLC39A11, SLC41A3, SLC44A1, SLC48A1, SLC51B, SLC67A1, SLC6A6, SLC7A7, SLCO1A2, SLCO2A1, SLFNL1, SMAD3, SMARCE1, SMIM14, SMIM19, SMOX, SMPD1, SMPDL3A, SNAI1, SNAP25, SND1, SNED1, SNX3, SOBP, SOCS3, SOD3, SORL1, SORT1, SOX13, SOX15, SOX9, SP5, SP6, SPATA2, SPATA6, SPDYE5, SPRED2, SPRY2, SPRY4, SQSTM1, SRD5A1, SRD5A3, SRF, SRI, SRPX, SRRM3, SS18L1, SSTR1, SSTR2, ST3GAL1, ST3GAL3, ST6GALNAC2, STAC3, STAG3, STEAP2, STK24, STK39, STK40, STOX1, STOX2, STRA6, STX17, STX2, STX3, SUMF1, SUSD2, SUSD4, SV2B, SVEP1, SYCP2, SYNGR1, SYNGR3, SYNM, SYNPO, SYNPO2, SYT12, TAF5, TAF5L, TAF9B, TAS2R5, TASP1, TBC1D8B, TBC1D9, TBPL1, TBX1, TCAIM, TCEAL1, TCEAL4, TCTN1, TDRD10, TDRD9, TEF, TENT5A, TENT5B, TERT, TEX19, TEX36, TFR2, TGFBI, THAP2, THBD, TIMP4, TINAGL1, TJP3, TLCD4, TLE1, TLL1, TLNRD1, TLR3, TM2D2, TM2D3, TM4SF4, TMCC3, TMEM106B, TMEM123, TMEM139, TMEM14A, TMEM151A, TMEM181, TMEM237, TMEM254, TMEM266, TMEM39A, TMEM41A, TMEM59L, TMEM62, TMEM63B, TMEM79, TMEM86A, TMEM87B, TMEM8B, TMEM9B, TMIE, TMPRSS3, TMTC3, TMTC4, TMX4, TNFAIP2, TNFAIP8, TNFRSF19, TNFRSF1B, TNFRSF21, TNFSF10, TNKS, TNNC1, TNPO2, TNRC6A, TNRC6B, TNS2, TNS3, TNS4, TOGARAM1, TP63, TPD52L1, TPM3, TPP1, TPR, TPST1, TRABD2A, TRAK2, TRANK1, TRAPPC10, TRAPPC14, TRIB3, TRIM11, TRIM14, TRIM2, TRIM35, TRIM9, TRMT11, TRMT44, TRMT9B, TRPC1, TRPC3, TRPM4, TSC22D3, TSNAXIP1, TSPAN10, TSPAN12, TSPAN2, TSPAN4, TSPOAP1, TTC39B, TTC9C, TTLL1, TTLL4, TTLL7, TUBGCP2, TVP23B, TWF1, TXNRD2, UACA, UBA1, UBA7, UBALD1, UBE2D2, UBLCP1, UGCG, ULK2, UNC93B1, UPK1A, UPK1B, UPP1, UQCRB, USP13, USP2, USP36, USP38, USP45, USP6NL, UTP25, UVSSA, VAMP2, VAMP4, VASH2, VAV2, VAV3, VCF1, VEGFC, VEZF1, VGLL3, VGLL4, VPS13C, VPS13D, VPS18, VPS26B, VPS54, VSIG10L, VTCN1, WBP4, WDFY1, WDR20, WDR54, WDTC1, WIPF1, WNK1, WNK2, WNT10A, WNT5A, WNT5B, WSB1, WWC2, XPNPEP3, XPR1, YAP1, YES1, YOD1, YPEL1, YRDC, ZBED4, ZBED8, ZBTB20, ZCCHC10, ZCWPW1, ZDHHC14, ZER1, ZFHX2, ZFP36, ZFP36L1, ZFP90, ZFYVE28, ZHX3, ZMYND15, ZNF114, ZNF155, ZNF184, ZNF185, ZNF195, ZNF25, ZNF263, ZNF268, ZNF280D, ZNF346, ZNF385B, ZNF395, ZNF397, ZNF552, ZNF57, ZNF584, ZNF599, ZNF652, ZNF718, ZNF749, ZNF789, ZNF814, ZP3, ZSCAN18, ZSCAN31, ZYG11B
